Source: Rummagene, which extracts columns of genes from supplementary tables. Genes are given as human symbols even where the study used another organism, and not in the table's order.

Genes (13): ABCA4, ARMS2, ASPM, CFB, CFH, CFHR2, CFHR4, CFHR5, F13B, PLEKHA1, RIMS3, SKIC2, ZBTB41
Column: NIHMS206749-supplement-7.doc-3-Unnamed_4
Caption: in the discovery cohorts. In AREDS, 51 SNPs were significant at p ≤ 10−4 (**Table S4**)

Genes (11): ABL1, AKAP12, CFH, ELP2, FSIP1, NDST3, OSBPL6, RNPEPL1, SLC27A2, SVOP, UNC13C
Column: NIHMS206749-supplement-7.doc-4-Unnamed_4
Caption: in the discovery cohorts. In AREDS, 51 SNPs were significant at p ≤ 10−4 (**Table S4**)

Paper: PMC3375062
